Paper: PMC10054960
Source: Rummagene, which extracts columns of genes from supplementary tables. Genes are given as human symbols even where the study used another organism, and not in the table's order.

Column: nihpp-2023.02.24.529952v1.pdf-1-CKs
Genes (15): CXCL11 CXCL13 CCL5 CCL26 PF4 CXCL9 CXCL10 CXCL14 CCL28 IL27 CCL13 CCL20 CCL11 CCL21 CCL25
